Gene lists read by software from the paper's tables and supplementary files (Rummagene). Names were converted to human gene symbols, whatever the organism studied; row order is not kept.

Genes (19): CFB, GNL1, AGER, PRRC2A, ADCY8, TAF3, TRIM26, ATAT1, DDR1, NOTCH4, TBC1D22B, OR4C6, TNXB, VARS1, CCDC18, TRIM10, KDELR2, H1-4, HBB
Column: pgen.1006925.s002.docx-0-Gene
Caption: **S1 Table**  Coding or splice site variants with a minor allele frequency <1% that were excluded during quality-control.Chromosomes and positions are on build hg19 of the human genome. The direction of the effect sizes (Beta) is for allele A2. Beta and standard errors (SE) are in standard deviation units. Mono, monocyte; WBC, white blood cell count; MCH, mean corpuscular hemoglobin; Lympho, lymphocyte; MPV, mean platelet volume; HGB, hemoglobin; RBC, red blood cell count; Baso, basophil.(DOCX)  Click here for additional data file

Genes (27): FAM234A, ACAD10, FLT3, HSD3B7, SUSD1, GSDMB, ATR, APOC3, HIP1R, JMJD1C, CAVIN2, PLG, FCGRT, EXOC3L4, SLC6A19, BORA, SIRT3, CLIP1, TMPRSS6, MFSD2B, ZAN, CSF3R, CFAP251, IL33, SLC12A7, LY75-CD302, REXO4
Column: pgen.1006925.s007.docx-0-Gene; pgen.1006925.s010.xlsx-Table_S9-Unnamed_2; pgen.1006925.s009.docx-0-Gene
Caption: **S6 Table**  Conditional results in the UK Biobank (UKBB).When Pcond >0.002 (Bonferroni correction for 31 variants tested), we performed pairwise conditional analyses with markers at the locus to identify the variant that account for the association signal. This variant is listed in the Tagging variant column, along with its minor allele frequency and functional annotation. MPV, mean platelet volume; MCH, mean corpuscular hemoglobin; RDW, red blood cell distribution width; PLT, platelet count; WBC, white blood cell count; MCHC, mean corpuscular hemoglobin concentration; Mono, monocyte; Neutro, neutrophil; HGB, hemoglobin; MCV, mean corpuscular volume; Eosin, eosinophil; RBC, red blood cell count; HCT, hematocrit.(DOCX)  Click here for additional data file

Genes (10): EXOC3L4, CSF3R, ABO, EPHB4, CIMAP1A, CSF3, SLC12A7, JMJD1C, DOCK8, FLT3
Column: pgen.1006925.s007.docx-0-Gene_1

Genes (19): TUBB1, IL17RA, CXCR2, TMC8, PIEZO1, PLD1, TF, S1PR4, KALRN, CKAP2L, JAML, IQGAP2, TFR2, JAK2, SH2B3, EPO, PLEK, PKLR, GMPR
Column: pgen.1006925.s003.docx-0-Gene
Caption: **S2 Table**  Coding or splice site variants with a minor allele frequency <1% that were previously reported to associate with blood-cell traits.Chromosomes and positions are on build hg19 of the human genome. The direction of the effect sizes (Beta) is for allele A2. Beta and standard errors (SE) are in standard deviation units. MPV, mean platelet volume; MCH, mean corpuscular hemoglobin; RDW, red blood cell distribution width; PLT, platelet count; WBC, white blood cell count; MCHC, mean corpuscular hemoglobin concentration; Mono, monocyte; Neutro, neutrophil; HGB, hemoglobin.(DOCX)  Click here for additional data file

Genes (36): CAVIN2, ST20-MTHFS, EXOC3L4, REXO4, ACAD10, CFAP251, MRPS15, CSF3R, BORA, SLC6A19, SUSD1, ZAN, APOC3, LY75, ATR, FAM234A, FCGRT, SIRT3, RGS11, MFSD2B, TMPRSS6, ARHGDIG, HIP1R, HSD3B7, SLC12A7, JMJD1C, MTHFS, PLG, FLT3, IL33, GSDMB, CLIP1, LY75-CD302, SETD1A, ADAMTS13, DOCK8
Column: pgen.1006925.s005.xlsx-Table_S4-Unnamed_5
Caption: S3 and **S4**  Functional annotation of the 31 new independent rare (minor allele frequency <1%) variants identified in this study that are associated with hematological traits.(XLSX)  Click here for additional data file

Paper: PMC5560754
